Paper: PMC12014676
Gene lists read by software from the paper's tables and supplementary files (Rummagene). Names were converted to human gene symbols, whatever the organism studied; row order is not kept.

Column: Table3.xlsx-11_1-Gene
Genes (11): HIF1A IL1B IL6 JUN MAPK3 NFE2L2 PPARG SIRT1 SP1 STAT3 TP53
